Paper: PMC8894942
Gene lists read by software from the paper's tables and supplementary files (Rummagene). Names were converted to human gene symbols, whatever the organism studied; row order is not kept.

Column: koab310.nxml--AGI
Caption: RNA binding proteins, poly(A) polymerases, and proteins that mediate protein–protein interactions (Figure 1 and **Table 1**)  Known exosome components and cofactors in plantsAt5g38890EXOSC2EXOSC3EXOSC4EXOSC9EXOSC5EXOSC8EXOSC6EXOSC7DIS3At5g35910C1DMPP6MTR4 (SKIV2L2)PAPD5 (TRF4-2)Nucleotidyl transferase, TRF4 homolog, not yet investigatedRBM7ZCCHC8NCBP2NCBP1ARS2ZC3H3?RBM26, RBM27PABPN1ZCCHC7 (AIR1)Red1At3g46960TTC37WDR61HBS1LV3FOCADNot conserved
Genes (19): C1D, DIS3, EXOSC2, EXOSC3, EXOSC4, EXOSC5, EXOSC6, EXOSC7, EXOSC8, EXOSC9, FOCAD, NCBP1, NCBP2, PABPN1, RBM7, SKIC3, SKIC8, SRRT, ZCCHC8
